Gene lists read by software from the paper's tables and supplementary files (Rummagene). Names were converted to human gene symbols, whatever the organism studied; row order is not kept.

Genes (196): ABHD17C ABHD3 ABTB3 ACAT1 ACTN1 ACVR1C ADGRE2 ADGRF1 ADIPOR2 AJAP1 AMIGO2 ANO1 ANXA2 ARHGAP24 ARHGAP29 ARHGAP32 ARHGEF12 ARHGEF4 ARK2C ASAP1 ATOSA ATP13A2 BEST3 BIRC7 C12orf75 CACNB2 CAPN2 CASP1 CCNJL CD27 CD82 CDC42BPB CDH4 CFAP20DC CLIC5 CLMN CORO2A CPD CPNE2 CRYZL1 DAB1 DDIT4L DNAJC14 DNASE2 DPF3 DSC2 DSC3 DSEL DTX1 DYRK4 EGR3 ENPP4 EPN2 F2RL3 FADS3 FARP1 FCHSD2 FGD6 FLRT3 FMNL3 FOXP1 FXN FYB1 GALNT3 GALNT6 GATD3 GBA3 GIMAP2 GLT1D1 GNPDA1 GNPTAB HAP1 HEY2 HLA-DOB HPGD HPS4 IFI27L2 IGF2BP1 IGFBP4 IL17RA IL1RAP IL21R INSR IPCEF1 IQGAP2 ITPR1 ITPR3 ITSN1 KCNA2 KCNE3 KCNN1 KDSR KIF1B KLF9 LAT2 LCN6 LEMD3 LIG4 LONRF1 LRRC4 MAML3 MAP4K2 MAPK13 MCTP2 MDGA2 MIB1 MICAL1 MS4A6A MYO10 MYOCD NBEAL2 NETO1 NMT2 NOVA1 NR3C2 NT5DC3 NTNG1 ODF2L PCDH9 PDGFA PDLIM1 PDXK PFKFB2 PID1 PIGP PIK3C3 PLCG1 PLVAP PPIL6 PRMT2IP PSAP PSMG1 PTGDR PTP4A3 PTPRB PTPRG PTPRK RAB3IP RASSF8 RBM11 RBM47 RBMS1 RBMS3 RERGL RIN2 RNF217 RPS6KA2 RTL6 RUFY3 SCN3A SDC2 SDK1 SEMA4A SERINC2 SERPINB8 SH3BP2 SH3BP5 SH3GLB2 SLC25A4 SLC43A2 SLC9B2 SORD SPARC SPON1 SPTSSA SRPK1 STAG3 STK39 STX18 SYNJ2 SYT11 SYTL2 TAFA1 TAGLN3 TET1 TFPI TIMP2 TLR10 TNFRSF21 TNS1 TP53INP1 TRAF5 TRANK1 TSPAN9 TSPYL5 TTC7B TUSC3 YIPF1 ZC3H12C ZDHHC3 ZFYVE9 ZNF101 ZNF423 ZNF507 ZNF608 ZNF780A
Column: pone.0174124.s003.xlsx-Supp_Table_2-S2_Table_Differentially_expressed_genes_common_to_both_Lee_et_al_s_and_our_datasets
Caption: **S2 Table**  Differentially expressed genes common to both Lee et al.'s and our datasets.This table contains log2 fold-changes for genes differentially expressed common to both our dataset and Lee et al.’s. See Methods for details.(XLSX)  Click here for additional data file

Paper: PMC5367703
